Paper: PMC8106353 (part 1 of 3)
Source: Rummagene, which extracts columns of genes from supplementary tables. Genes are given as human symbols even where the study used another organism, and not in the table's order.

Column: pnas.2020125118.sd06.xlsx-Gene_list_CM_specific-Gene_name; pnas.2020125118.sd06.xlsx-All_gene_list_in_CM_Put-GeneSymbol
Genes (440): AAK1, AARS1, ABAT, ABHD2, ABI3BP, ACE, ACHE, ADCYAP1R1, ADD2, ADGRL1, ADORA2A, AGK, AKAP8L, ALCAM, ALDH1L1, ALDH2, ALDH5A1, ALDH7A1, AMIGO2, ANK3, ANP32A, AP2M1, APBA1, APP, AQP4, ARC, ARHGAP32, ARL6IP4, ARL6IP5, ASAP1, ATP1B2, ATP2A2, ATP5F1A, ATP6V0A1, ATP6V1C1, ATP8A1, ATRX, AUTS2, B3GALT1, B3GALT2, BBS2, BCL11B, BCR, BRAF, BRINP1, BRSK2, CACNA1C, CACNA1E, CACNA1G, CACNA1H, CACNA2D1, CACNA2D3, CACNB3, CACNB4, CACNG5, CACNG7, CACNG8, CALB2, CAMK4, CAMKK2, CAMKV, CASK, CBLN1, CBLN4, CCND2, CD44, CD47, CDH13, CDH8, CHD3, CHL1, CHRM4, CHRNB2, CHST11, CIAPIN1, CIT, CLASP2, CLIP2, CLMN, CLMP, CNKSR2, CNR1, COCH, COL15A1, COL25A1, COPS5, CORO2B, CPNE6, CRABP1, CREBBP, CRH, CRTAC1, CRYM, CSPG5, CTNNA2, CTSF, CUX1, CYB5R3, CYGB, CYRIA, CYRIB, DDN, DEXI, DKK3, DLAT, DLG4, DLGAP4, DMTN, DNAJC7, DOCK4, DPP6, DRD1, DYNC1H1, EDEM3, EDNRB, EEF1A2, EEF2K, EFNA5, EFNB3, EGR1, EGR2, EML1, ENPP2, EPC1, EPHA4, ESAM, ETV6, FAM135B, FAM3C, FBXO32, FHDC1, FIGN, FNBP1L, FOXG1, FOXP1, FRZB, GABRB3, GABRD, GABRG2, GAD1, GAD2, GDA, GFAP, GIT1, GLRA3, GLRB, GLUD1, GLYR1, GM2A, GNAL, GNAO1, GNG7, GPD1, GPM6A, GPM6B, GPR12, GPR153, GPRIN3, GRIA1, GRIA2, GRIA3, GRIK2, GRIK5, GRIN1, GRIN2B, GRM1, GRM3, GSG1L, GSK3A, GSTA4, GTF2I, GUCY1A1, HAPLN4, HEXA, HIVEP2, HLF, HNRNPU, HRH3, HS6ST3, HSD17B12, HSPD1, HTR1A, ICAM5, IDH3A, IDUA, IGFBP3, IGSF9B, INHBA, INSYN1, IP6K1, IRF2BPL, ISOC1, ITGA7, ITGB1, ITM2C, ITPKA, ITPR1, JMJD1C, KALRN, KCNA2, KCNA4, KCNAB2, KCNB1, KCNH3, KCNIP1, KCNMA1, KCNQ3, KCTD1, KCTD13, KCTD17, KIF3C, KIF5A, KLC1, L1CAM, LAMP5, LGI4, LHFPL3, LMO1, LMO3, LRRC3B, LY6H, LYNX1, LYPD1, MAGEL2, MAL2, MAP2K2, MAPK1, MAPK11, MAPT, MEIS2, METTL9, MICU1, MLF2, MRAP2, MRPL38, MRTFB, MSI2, MTMR9, MYO16, MYT1L, NCDN, NCKAP1, NECAB2, NECAP1, NETO1, NFE2L3, NGEF, NKX2-1, NLGN1, NLGN2, NLGN4X, NNAT, NOG, NOS1, NPNT, NPY, NR1D1, NR4A1, NRCAM, NREP, NRSN2, NRXN1, NRXN3, NSD1, NSG2, NTRK1, NTRK2, NYAP2, OPCML, OPRK1, PACS1, PADI2, PAFAH1B1, PAK6, PAM, PAX6, PCDH10, PCDH17, PCDH9, PCP4, PCP4L1, PCSK1, PDE10A, PDE1B, PDE7B, PDZD2, PDZD8, PEG10, PENK, PGRMC2, PHACTR1, PHGDH, PI4KA, PJA2, PKIA, PLCB1, PLCH2, PLXNA1, PLXNA4, PLXND1, PMVK, PNISR, PODXL2, PPARGC1A, PPM1G, PPP1R16B, PPP1R1B, PRDX2, PRDX6, PRKCA, PRKCG, PRPH, PRR12, PSD, PTCHD1, PTGR3, PTK2B, PTN, PTPN11, PTPRA, PTPRF, PTTG1IP, PYGL, RAB11FIP3, RAB7A, RANGAP1, RAP1GAP, RARB, RASAL1, RASD2, RASGRP2, RBFA, RBFOX1, RBP4, RCAN2, REEP2, RGS14, RGS2, RGS4, RGS9, ROBO1, RPS21, RSRP1, SAMD14, SCG5, SCN3B, SCN4B, SCUBE1, SDHB, SDK2, SEC14L1, SEMA3F, SEMA6D, SEMA7A, SERPINE2, SERPINF1, SETBP1, SETD2, SEZ6, SHANK2, SHANK3, SHOC2, SIPA1L1, SLC12A5, SLC16A2, SLC18A3, SLC1A1, SLC1A2, SLC1A3, SLC24A3, SLC29A4, SLC2A1, SLC2A13, SLC6A1, SLC8A1, SLC9A6, SLIT2, SLIT3, SMAD7, SMG7, SORCS2, SORL1, SOWAHA, SPARC, SPARCL1, SPAST, SPATS2L, SPOCK2, SPON1, SPP1, SRCAP, SRPK2, SRSF5, STMN2, STRIP2, STRN, STXBP6, SV2C, SYNGAP1, SYNJ1, SYNPR, SYT12, SYT4, SYT6, TAC1, TAOK2, TENM3, TGFA, THRB, TIMP3, TLE4, TM2D3, TMEM130, TMEM179, TNNT1, TOMM20, TOMM70, TRANK1, TRPC3, TRPC5, TSHZ1, TSPAN2, TSPYL2, TYRO3, USP11, UTRN, VAV3, VDAC2, VGF, WDR1, WHRN, WLS, WNK2, WNT4, YWHAZ, ZBTB16, ZDHHC14, ZIC1, ZNF521, ZNHIT1

Column: pnas.2020125118.sd09.xlsx-result_7-GeneSymbol
Genes (766): AACS, AAK1, AARS1, ABAT, ABCB9, ABHD16A, ABHD2, ACE, ACHE, ACLY, ADAMTS17, ADARB1, ADCY8, ADCYAP1R1, ADD2, ADGRA1, ADGRL1, ADM, ADNP, ADRA1A, ADRA2A, AFF2, AFF4, AGK, AGPAT1, AHCYL1, AIFM1, AKAP8L, ALCAM, ALDH1L1, ALDH2, ALKBH5, AMIGO2, AMOTL1, AMPH, ANK2, ANK3, ANKRD11, ANKRD34B, ANO2, ANP32A, ANP32E, ANXA2, AP1B1, AP2M1, AP3B2, APBA1, APH1A, APLNR, APP, APRT, ARC, ARCN1, ARF6, ARHGEF25, ARHGEF9, ARL3, ARL6IP4, ARL6IP5, ASAP1, ASCC2, ATG13, ATP11A, ATP11C, ATP1B2, ATP2A2, ATP2C1, ATP5F1A, ATP6V0A1, ATP6V1C1, ATP8A2, ATRX, AUTS2, BAALC, BACE1, BAZ2B, BBS2, BCAS1, BCKDK, BCL11B, BCL6, BCR, BDNF, BMAL1, BRAF, BRINP1, BRINP2, BRSK2, BTBD3, BTBD9, BTRC, CA10, CACNA1A, CACNA1C, CACNA1E, CACNA1G, CACNA1H, CACNA2D1, CACNA2D2, CACNA2D3, CACNB4, CACNG5, CACNG7, CADM1, CALB2, CAMK4, CAMKK2, CAMKV, CAMTA2, CARTPT, CASK, CAV1, CBLN1, CBLN4, CCDC3, CCK, CCN2, CCNDBP1, CCNT2, CD44, CDC34, CDH13, CDH8, CDK2AP1, CDKL5, CERS4, CHD2, CHD8, CHL1, CHRD, CHRM2, CHRM3, CHRNB2, CHST11, CIAPIN1, CIC, CIT, CLASP2, CLIP2, CLMN, CLMP, CLSTN2, CMBL, CNKSR2, CNKSR3, CNP, COL15A1, COL25A1, COMT, COPS5, CORO2B, CPLX3, CPNE6, CPNE7, CREBBP, CRH, CRHBP, CRYM, CSNK1D, CSPG5, CTNNB1, CTSF, CTTN, CUL1, CUL3, CUX1, CYB5R3, CYGB, CYP26B1, CYRIB, DACT2, DBP, DCN, DDX51, DEAF1, DEPTOR, DEXI, DGKD, DGKI, DGKZ, DHX30, DIP2A, DLAT, DLD, DLG4, DLGAP1, DLGAP4, DNAJA4, DNAJC10, DNAJC7, DNER, DPP6, DRD1, DSCAM, DTD1, DTNBP1, DUSP14, DYNC1H1, ECEL1, ECHDC1, EDEM3, EEF1A2, EEF2K, EFNA5, EFNB3, EGR1, EHMT1, EI24, EIF4H, EMX2, ENOPH1, ENTPD2, EPC1, EPHA4, EPHA5, EPHA6, EPHA7, EPHA8, ESRRG, ETFB, ETV1, ETV6, FAM135B, FAM3C, FAM43A, FARSA, FBXO32, FGF11, FGF9, FHDC1, FHIP2B, FHOD3, FIGN, FMN1, FNBP1L, FOS, FOXP2, FRZB, FSTL1, FXYD6, GAB1, GABRA1, GABRA3, GABRA4, GABRA5, GABRB3, GABRG1, GABRG2, GAD1, GAD2, GAP43, GBX2, GFAP, GFRA1, GIT1, GJC1, GLRA3, GLRB, GLRX, GLRX3, GLUD1, GLYR1, GM2A, GNAL, GNAO1, GNAS, GNG2, GNG7, GPAM, GPR153, GPRC5B, GPRIN3, GREB1, GRIA1, GRIA4, GRID2IP, GRIK1, GRIK2, GRIK3, GRIN1, GRIN2B, GRIN3A, GRM1, GRM3, GRM4, GRM7, GRM8, GSG1L, GSK3A, GSTA4, GTF2I, GUCY1A1, HADH, HAPLN4, HCRTR2, HERC1, HES6, HIRIP3, HIVEP2, HLF, HNRNPU, HOMER1, HOMER2, HRH3, HS6ST3, HSD17B12, HSPA9, HSPD1, HTR1A, HTR2A, HTR2C, HTR7, ID2, IDH2, IDH3A, IDH3B, IDUA, IGFBP3, IGFBP4, IGFBP5, IGFBP6, IGSF21, IGSF9B, IK, ILK, INA, INPP5A, INPP5E, INSYN1, INSYN2A, IP6K1, IQSEC2, IRX1, ISOC1, ITGA7, ITGB1, ITM2C, ITPR1, ITPR2, JAKMIP1, JMJD1C, KCNAB2, KCNB1, KCNC2, KCNC4, KCNH2, KCNH7, KCNH8, KCNIP1, KCNJ6, KCNMA1, KCNQ3, KCTD1, KCTD13, KCTD14, KCTD17, KCTD2, KCTD8, KDM3A, KDM5B, KIAA0319, KIF3C, KIF5A, KIT, KITLG, KLC1, KLHDC8B, KMT2A, KMT5A, L1CAM, LAMP5, LEF1, LGALS1, LGI4, LHFPL3, LHFPL6, LHX9, LIMCH1, LIMK1, LIN7A, LMO1, LRP8, LRRC3B, LRRC55, LRRTM1, LRTM2, LTBP3, LYNX1, LYPD1, LYPD6B, LYPLA2, MACROD2, MAG, MAGEL2, MAL2, MAP2K1, MAP2K2, MAPK1, MAPK11, MAPK3, MAPT, MARK1, MBOAT7, ME3, MED24, MEF2A, METTL9, MICU1, MID1, MLF2, MON1B, MRAP2, MRPL38, MRPL44, MSMO1, MTMR2, MTMR9, MTPN, MXD4, MYCBP2, MYT1L, NBEA, NCDN, NCKAP1, NCOA2, NDN, NDNF, NDUFA2, NDUFB7, NDUFS4, NECAB1, NECAB2, NECAP1, NECTIN1, NEFM, NETO1, NETO2, NEXMIF, NFE2L3, NFIA, NFIB, NFIC, NFXL1, NID1, NKX2-1, NLGN2, NLGN4X, NNAT, NNT, NOG, NOS1, NPAS2, NPC2, NPNT, NPTX1, NPTX2, NPTXR, NPY, NPY2R, NR1D1, NRCAM, NREP, NRG1, NRIP3, NRN1, NRSN2, NRXN1, NRXN2, NRXN3, NSD1, NSDHL, NSG2, NT5DC2, NTNG1, NTRK2, NTS, NUDT21, NUP210, NUTF2, NXPH3, NYAP2, OGFRL1, OPA1, OPCML, OPRK1, OSBPL2, OTX2, PACS1, PADI2, PAFAH1B1, PAK3, PAK5, PAK6, PAM, PAMR1, PARVA, PBRM1, PCDH10, PCDH19, PCDH9, PCP4, PCP4L1, PDE1B, PDE5A, PDYN, PDZD8, PEG10, PENK, PEX5, PEX5L, PGAP6, PGF, PGRMC1, PGRMC2, PHACTR2, PHGDH, PHKG2, PI4KA, PIK3C2G, PITPNA, PITPNC1, PJA2, PKIA, PLCB1, PLCB4, PLCH2, PLCXD2, PLEKHG1, PLS3, PLXNA1, PLXNA4, PLXNB2, PLXND1, PMPCA, PMVK, PNISR, PNPLA8, PODXL2, POLR2F, PPARGC1A, PPFIBP2, PPM1G, PPME1, PPP1R1B, PPP2R5D, PRDX2, PRDX6, PRKCA, PRKCD, PRKCG, PROX1, PRPH, PRR12, PSD, PSMD11, PSMD6, PTCHD1, PTGR3, PTN, PTPN11, PTPN3, PTPRA, PTPRF, PTPRO, PTTG1IP, PVALB, PWWP3B, PYGL, QSOX1, RAB11FIP3, RAB1A, RAB7A, RAD54L2, RADIL, RAI1, RANGAP1, RAP1GAP, RARB, RASD2, RASGRP2, RASSF4, RBFA, RBFOX1, RBP4, RCAN2, REEP2, RELN, RERE, RGS14, RIMS1, RIMS3, RND3, ROBO1, RORA, RORB, RPS19, RPS21, RPS5, RSRP1, RTN4R, RTN4RL2, S100B, S1PR1, SAMD14, SBNO1, SCAI, SCG2, SCN1A, SCN1B, SCN3B, SCN5A, SCN8A, SCUBE1, SDHB, SDK2, SEMA3A, SEMA3F, SEMA5B, SEMA6D, SEMA7A, SERPINE2, SERPINF1, SETBP1, SETD1A, SETD2, SEZ6, SFXN1, SGSM1, SHANK1, SHANK2, SHANK3, SHOC2, SIPA1L2, SLC12A2, SLC12A5, SLC13A4, SLC17A6, SLC18A3, SLC1A1, SLC1A2, SLC23A2, SLC24A3, SLC29A4, SLC2A13, SLC39A10, SLC6A1, SLC6A3, SLC6A7, SLC8A1, SLC9A6, SMAD7, SMARCA5, SMG7, SMPD1, SNAP91, SNCA, SNTB1, SNX33, SNX4, SOCS2, SORCS2, SORL1, SOX14, SPAG5, SPARC, SPARCL1, SPAST, SPATS2L, SPOCK1, SPOCK2, SPP1, SRCAP, SRGAP2, SRPK2, SRR, SRSF5, SSTR4, ST6GALNAC5, STAU1, STMN2, STMN4, STRIP2, STUB1, STXBP6, SULF1, SUSD4, SV2A, SYN1, SYN2, SYNGAP1, SYNPR, SYT12, SYT4, TAC1, TAGLN3, TAOK2, TENM3, TGFA, THBS1, TIMP2, TIMP3, TLCD3B, TLE4, TM2D3, TMEM108, TMEM130, TMEM215, TMEM63C, TMUB1, TMX4, TNFRSF21, TNNI3, TOMM20, TOMM70, TOX, TOX4, TPPP3, TRANK1, TRH, TRIM3, TRIP12, TRO, TRPC3, TSC1, TSHZ1, TSPAN2, TSPYL2, TSPYL4, TST, TTR, TXNDC11, TYMS, UBE3A, UBN1, UBR4, UCP2, UFSP1, UNC13B, UNC5D, USP11, VAT1, VAV3, VDAC2, VGF, VPS39, VPS52, VSTM2B, VWA1, VWC2, WDR1, WDR47, WFS1, WHRN, WLS, WNK2, XCL1, YWHAZ, ZDHHC14, ZHX1, ZIC1, ZIC4, ZNF521, ZNF524, ZNHIT1, ZSCAN25, ZZEF1

Column: pnas.2020125118.sd09.xlsx-PM_all-Unnamed_1
Genes (563): AACS, AAK1, AARS1, ABAT, ABHD2, ACE, ACLY, ADARB1, ADCY8, ADCYAP1R1, ADD2, ADGRA1, ADGRL1, ADM, ADNP, ADRA1A, AFF4, AGK, AHCYL1, AIFM1, AKAP8L, ALKBH5, AMIGO2, AMOTL1, AMPH, ANK2, ANK3, ANKRD34B, ANO2, ANXA2, AP1B1, AP2M1, AP3B2, APBA1, APH1A, APP, ARF6, ARHGEF25, ARHGEF9, ARL3, ARL6IP4, ARL6IP5, ASAP1, ASCC2, ATG13, ATP11A, ATP11C, ATP1B2, ATP2C1, ATP5F1A, ATP6V0A1, ATP6V1C1, ATP8A2, ATRX, AUTS2, BAALC, BACE1, BDNF, BRAF, BRINP1, BRSK2, BTBD3, BTRC, CACNA1A, CACNA1C, CACNA1E, CACNA1G, CACNA1H, CACNA2D1, CACNA2D2, CACNA2D3, CACNB4, CACNG5, CADM1, CALB2, CAMK4, CAMKK2, CAMKV, CAMTA2, CARTPT, CASK, CBLN4, CCDC3, CCK, CCNDBP1, CCNT2, CDC34, CDH13, CDH8, CDKL5, CHL1, CHRM2, CIC, CIT, CLASP2, CLIP2, CLMN, CLMP, CLSTN2, CMBL, CNKSR2, COL15A1, COL25A1, COMT, COPS5, CORO2B, CPLX3, CPNE6, CPNE7, CREBBP, CRH, CRHBP, CSNK1D, CSPG5, CTNNB1, CTSF, CTTN, CUL1, CUX1, CYB5R3, CYRIB, DACT2, DBP, DDX51, DEAF1, DEPTOR, DEXI, DGKI, DGKZ, DIP2A, DLD, DLG4, DLGAP1, DLGAP4, DNAJA4, DNAJC10, DNAJC7, DNER, DPP6, DSCAM, DTD1, DUSP14, DYNC1H1, ECHDC1, EDEM3, EEF1A2, EFNA5, EFNB3, EGR1, EI24, EIF4H, ENTPD2, EPC1, EPHA4, EPHA5, EPHA6, EPHA7, ETFB, FAM3C, FAM43A, FARSA, FGF9, FHOD3, FIGN, FMN1, FNBP1L, FOS, FOXP2, FRZB, FSTL1, FXYD6, GABRA1, GABRA5, GABRB3, GABRG1, GABRG2, GAD1, GAD2, GAP43, GBX2, GFAP, GFRA1, GIT1, GLRA3, GLRB, GLRX3, GLUD1, GLYR1, GM2A, GNAO1, GNAS, GNG2, GPAM, GPR153, GRID2IP, GRIK1, GRIK2, GRIK3, GRIN1, GRIN2B, GRIN3A, GRM1, GRM4, GRM7, GRM8, GSG1L, GSK3A, GSTA4, GTF2I, HADH, HAPLN4, HCRTR2, HERC1, HES6, HIRIP3, HIVEP2, HLF, HOMER2, HRH3, HS6ST3, HSPA9, HSPD1, HTR1A, HTR2C, HTR7, ID2, IDH2, IDH3A, IDUA, IGFBP3, IGFBP4, IGFBP5, IGFBP6, IGSF21, IGSF9B, IK, IP6K1, IQSEC2, ISOC1, ITGA7, ITGB1, ITM2C, JMJD1C, KCNAB2, KCNB1, KCNC2, KCNC4, KCNH2, KCNJ6, KCNMA1, KCTD1, KCTD13, KCTD14, KCTD8, KDM5B, KIAA0319, KIF3C, KIF5A, KIT, KITLG, KLC1, KLHDC8B, KMT5A, L1CAM, LEF1, LGALS1, LGI4, LHFPL3, LHFPL6, LHX9, LIMCH1, LIMK1, LIN7A, LMO1, LRP8, LRRC3B, LRRTM1, LRTM2, LYNX1, LYPD6B, LYPLA2, MACROD2, MAGEL2, MAL2, MAP2K1, MAPK1, MAPK11, MAPT, MARK1, MBOAT7, ME3, MED24, MEF2A, METTL9, MICU1, MLF2, MRAP2, MRPL44, MSMO1, MTMR9, MTPN, MXD4, MYCBP2, MYT1L, NBEA, NCDN, NCKAP1, NCOA2, NDN, NDUFA2, NDUFB7, NDUFS4, NECAB2, NECAP1, NECTIN1, NEFM, NETO1, NFXL1, NLGN2, NLGN4X, NNAT, NNT, NOS1, NPNT, NPTX1, NPTX2, NPTXR, NPY2R, NR1D1, NRCAM, NREP, NRG1, NRIP3, NRN1, NRSN2, NRXN1, NRXN2, NSD1, NSDHL, NSG2, NTNG1, NTRK2, NTS, NUDT21, NUP210, NUTF2, NXPH3, NYAP2, OPA1, OPCML, OPRK1, OTX2, PACS1, PADI2, PAFAH1B1, PAK3, PAK5, PAK6, PAM, PAMR1, PARVA, PBRM1, PCDH10, PCDH19, PCDH9, PCP4, PCP4L1, PDE1B, PDYN, PDZD8, PENK, PEX5, PEX5L, PGF, PGRMC1, PGRMC2, PHACTR2, PHGDH, PHKG2, PI4KA, PIK3C2G, PITPNA, PITPNC1, PJA2, PKIA, PLCB4, PLCH2, PLCXD2, PLEKHG1, PLXNA1, PLXNA4, PLXNB2, PMVK, PNISR, PNPLA8, PODXL2, POLR2F, PPARGC1A, PPFIBP2, PPP2R5D, PRDX2, PRKCG, PROX1, PRPH, PRR12, PSD, PSMD11, PSMD6, PTGR3, PTN, PTPN11, PTPN3, PTPRA, PTPRF, PTPRO, PWWP3B, PYGL, RAB11FIP3, RAB7A, RADIL, RAI1, RANGAP1, RAP1GAP, RASD2, RASGRP2, RBFA, RBFOX1, RBP4, REEP2, RELN, RERE, RIMS1, RND3, ROBO1, RORA, RPS19, RPS21, RPS5, RTN4RL2, SAMD14, SCAI, SCN1B, SCN3B, SCN5A, SCN8A, SCUBE1, SEMA3A, SEMA3F, SEMA5B, SERPINE2, SERPINF1, SETBP1, SETD2, SEZ6, SFXN1, SGSM1, SHANK1, SHANK2, SHANK3, SHOC2, SIPA1L2, SLC12A5, SLC17A6, SLC1A2, SLC23A2, SLC24A3, SLC29A4, SLC39A10, SLC6A3, SLC6A7, SLC8A1, SLC9A6, SMARCA5, SMG7, SMPD1, SNAP91, SNCA, SNTB1, SNX4, SOCS2, SORCS2, SORL1, SOX14, SPARC, SPAST, SPOCK1, SPOCK2, SPP1, SRCAP, SRSF5, SSTR4, ST6GALNAC5, STMN2, STMN4, STRIP2, STUB1, STXBP6, SUSD4, SV2A, SYN1, SYN2, SYNGAP1, SYNPR, SYT4, TAC1, TAOK2, TGFA, TIMP2, TIMP3, TLCD3B, TM2D3, TMEM108, TMEM130, TMEM215, TMEM63C, TMX4, TNFRSF21, TNNI3, TOMM20, TOMM70, TOX4, TPPP3, TRANK1, TRH, TRIM3, TRIP12, TRO, TRPC3, TSC1, TSHZ1, TSPAN2, TSPYL2, TST, TXNDC11, UBE3A, UBN1, UBR4, UCP2, UFSP1, USP11, VAT1, VAV3, VDAC2, VGF, VPS52, VSTM2B, VWA1, VWC2, WDR1, WDR47, WHRN, WLS, WNK2, XCL1, YWHAZ, ZDHHC14, ZHX1, ZIC1, ZIC4, ZNF521, ZNHIT1, ZSCAN25, ZZEF1

Column: pnas.2020125118.sd09.xlsx-PL_all-Unnamed_1
Genes (409): AACS, AAK1, ABAT, ACE, ACHE, ADAMTS17, ADARB1, ADCYAP1R1, ADD2, ADGRA1, ADGRL1, ADM, ADRA1A, AFF4, AGK, AGPAT1, AHCYL1, AIFM1, AKAP8L, ALCAM, ALDH1L1, ALDH2, ALKBH5, AMIGO2, AMOTL1, ANKRD11, ANXA2, AP2M1, APBA1, APLNR, APP, ARF6, ARHGEF25, ARHGEF9, ARL3, ARL6IP4, ARL6IP5, ASAP1, ASCC2, ATP11C, ATP1B2, ATP2A2, ATP5F1A, ATP6V0A1, ATP6V1C1, ATP8A2, AUTS2, BAALC, BAZ2B, BBS2, BCAS1, BCKDK, BCL11B, BRINP1, BRSK2, BTBD3, BTBD9, CACNA1E, CACNA1H, CACNA2D3, CACNB4, CACNG5, CACNG7, CADM1, CALB2, CAMK4, CAMKK2, CAMKV, CAMTA2, CARTPT, CASK, CBLN4, CCDC3, CCN2, CD44, CDC34, CDH13, CDH8, CDK2AP1, CDKL5, CERS4, CHL1, CHRD, CHRM2, CHRM3, CHRNB2, CHST11, CIC, CLIP2, CNKSR2, CNP, CORO2B, CPNE7, CREBBP, CRH, CRHBP, CRYM, CSPG5, CTTN, CUL1, CUX1, CYGB, CYRIB, DACT2, DBP, DCN, DDX51, DEPTOR, DEXI, DGKZ, DHX30, DLD, DNAJC10, DNER, DRD1, DTNBP1, DUSP14, DYNC1H1, ECEL1, EEF1A2, EFNA5, EFNB3, EGR1, EMX2, EPHA4, EPHA6, EPHA7, ESRRG, ETV6, FAM3C, FAM43A, FBXO32, FGF11, FHDC1, FIGN, FOS, FOXP2, FRZB, FSTL1, GAB1, GABRA1, GABRA5, GABRB3, GAD1, GAD2, GFAP, GJC1, GLRA3, GLRB, GLRX3, GLUD1, GLYR1, GM2A, GNAL, GNAO1, GNAS, GNG7, GPAM, GPR153, GPRC5B, GPRIN3, GREB1, GRIA1, GRID2IP, GRIK1, GRIK2, GRIN1, GRIN2B, GRIN3A, GRM1, GRM3, GSG1L, GSK3A, GSTA4, GTF2I, GUCY1A1, HADH, HCRTR2, HIVEP2, HLF, HNRNPU, HRH3, HS6ST3, HSD17B12, HSPA9, HTR7, IDH3A, IDH3B, IDUA, IGFBP3, IGFBP5, IGSF9B, ILK, INPP5A, IQSEC2, ITGA7, ITM2C, ITPR2, JAKMIP1, KCNC2, KCNC4, KCNIP1, KCNMA1, KCTD1, KCTD14, KCTD8, KDM3A, KDM5B, KIAA0319, KIF3C, KIF5A, KLC1, KMT2A, KMT5A, L1CAM, LAMP5, LGALS1, LGI4, LHFPL3, LHFPL6, LRRC3B, LYPLA2, MAG, MAL2, MAP2K1, MAP2K2, MAPK11, MAPK3, MAPT, ME3, MED24, METTL9, MLF2, MON1B, MRPL44, MTPN, MXD4, NBEA, NCDN, NDNF, NDUFS4, NEFM, NETO1, NEXMIF, NFE2L3, NFIA, NFIB, NFIC, NID1, NLGN2, NLGN4X, NNAT, NOG, NPAS2, NPNT, NPTX1, NPTX2, NPY2R, NRCAM, NREP, NRN1, NRXN1, NRXN2, NSG2, NTRK2, NUP210, NXPH3, OPCML, PADI2, PAFAH1B1, PAK3, PAK6, PARVA, PBRM1, PCDH10, PCDH9, PCP4, PCP4L1, PDE1B, PDE5A, PDYN, PEG10, PHACTR2, PHKG2, PI4KA, PITPNA, PITPNC1, PJA2, PLCH2, PLCXD2, PLS3, PLXNA1, PLXNA4, PLXNB2, PLXND1, PMPCA, PNPLA8, PPARGC1A, PPP1R1B, PPP2R5D, PRDX2, PRDX6, PROX1, PRR12, PSD, PTGR3, PTN, PTPN3, PTPRF, PTPRO, QSOX1, RAB7A, RAI1, RAP1GAP, RARB, RASD2, RASGRP2, RASSF4, RBFA, RBFOX1, RBP4, RCAN2, REEP2, RGS14, ROBO1, RORA, RPS19, RPS21, RPS5, RSRP1, S100B, SAMD14, SCN1A, SCN1B, SCN5A, SDK2, SEMA5B, SEMA6D, SEMA7A, SERPINF1, SETD1A, SETD2, SEZ6, SHANK3, SHOC2, SIPA1L2, SLC12A2, SLC13A4, SLC17A6, SLC18A3, SLC1A2, SLC29A4, SLC6A1, SORCS2, SORL1, SPAG5, SPARC, SPARCL1, SPATS2L, SPOCK2, SPP1, SRGAP2, SRPK2, SSTR4, STAU1, STMN2, STUB1, SULF1, SUSD4, SV2A, SYN1, TAC1, TAGLN3, TGFA, THBS1, TIMP2, TIMP3, TLE4, TMEM108, TMEM130, TMEM215, TMX4, TOX, TPPP3, TRIM3, TRPC3, TSC1, TSHZ1, TSPYL2, TSPYL4, TTR, UBR4, UCP2, UNC13B, USP11, VAT1, VGF, VPS52, VWC2, WDR1, WHRN, WLS, WNK2, YWHAZ, ZDHHC14, ZIC1, ZNF521, ZNHIT1, ZSCAN25

Column: pnas.2020125118.sd09.xlsx-IP_all-Unnamed_1
Genes (624): AACS, AAK1, AARS1, ABAT, ABCB9, ABHD16A, ACE, ACHE, ACLY, ADAMTS17, ADARB1, ADCY8, ADCYAP1R1, ADD2, ADGRA1, ADGRL1, ADM, ADNP, ADRA1A, ADRA2A, AFF2, AFF4, AGK, AGPAT1, AHCYL1, AIFM1, AKAP8L, ALDH1L1, ALDH2, ALKBH5, AMOTL1, AMPH, ANK2, ANK3, ANKRD11, ANKRD34B, ANP32A, ANP32E, ANXA2, AP1B1, AP2M1, AP3B2, APBA1, APH1A, APP, APRT, ARC, ARCN1, ARF6, ARHGEF25, ARHGEF9, ARL3, ARL6IP4, ARL6IP5, ASAP1, ATG13, ATP11A, ATP11C, ATP1B2, ATP2A2, ATP2C1, ATP5F1A, ATP6V0A1, ATP6V1C1, ATP8A2, ATRX, AUTS2, BAALC, BACE1, BBS2, BCKDK, BCL6, BCR, BDNF, BMAL1, BRAF, BRINP1, BRINP2, BRSK2, BTBD3, BTRC, CA10, CACNA1A, CACNA1C, CACNA1E, CACNA1G, CACNA2D1, CACNA2D2, CACNB4, CACNG5, CACNG7, CALB2, CAMK4, CAMKK2, CAMKV, CAMTA2, CARTPT, CASK, CAV1, CBLN1, CBLN4, CCDC3, CCK, CCNT2, CDC34, CDH13, CDH8, CDK2AP1, CDKL5, CHD2, CHD8, CHL1, CHRM2, CHRNB2, CIAPIN1, CIC, CIT, CLASP2, CLIP2, CLMN, CLMP, CLSTN2, CNKSR2, CNKSR3, COL15A1, COL25A1, COMT, COPS5, CORO2B, CPLX3, CPNE6, CPNE7, CREBBP, CRH, CRHBP, CRYM, CSPG5, CTNNB1, CTSF, CTTN, CUL1, CUL3, CUX1, CYP26B1, CYRIB, DACT2, DBP, DDX51, DEAF1, DEPTOR, DEXI, DGKD, DGKI, DGKZ, DLAT, DLD, DLG4, DLGAP1, DLGAP4, DNAJA4, DNAJC7, DNER, DPP6, DSCAM, DTD1, DTNBP1, DYNC1H1, ECHDC1, EDEM3, EEF1A2, EEF2K, EFNA5, EFNB3, EGR1, EHMT1, ENOPH1, EPHA4, EPHA6, EPHA8, ETFB, ETV1, FAM135B, FAM3C, FAM43A, FBXO32, FGF9, FHIP2B, FHOD3, FIGN, FMN1, FNBP1L, FOS, FOXP2, FRZB, FSTL1, FXYD6, GABRA1, GABRA3, GABRA4, GABRA5, GABRB3, GABRG2, GAD1, GAD2, GAP43, GBX2, GFAP, GFRA1, GIT1, GLRA3, GLRB, GLRX, GLRX3, GLUD1, GLYR1, GM2A, GNAL, GNAO1, GNAS, GPAM, GPR153, GPRC5B, GRIA4, GRID2IP, GRIK1, GRIK2, GRIK3, GRIN1, GRIN2B, GRIN3A, GRM1, GRM4, GRM7, GSG1L, GSK3A, GSTA4, GTF2I, GUCY1A1, HADH, HCRTR2, HERC1, HES6, HIRIP3, HIVEP2, HLF, HNRNPU, HOMER1, HRH3, HS6ST3, HSD17B12, HSPA9, HSPD1, HTR2A, HTR2C, HTR7, IDH2, IDH3A, IDH3B, IDUA, IGFBP3, IGFBP5, IGFBP6, IGSF21, IGSF9B, IK, ILK, INA, INPP5A, INPP5E, INSYN1, INSYN2A, IP6K1, IQSEC2, IRX1, ITGA7, ITGB1, ITM2C, ITPR1, JMJD1C, KCNAB2, KCNB1, KCNC2, KCNH2, KCNH7, KCNH8, KCNIP1, KCNJ6, KCNMA1, KCNQ3, KCTD1, KCTD14, KCTD17, KCTD2, KCTD8, KDM5B, KIAA0319, KIF3C, KIF5A, KIT, KITLG, KLC1, KLHDC8B, L1CAM, LEF1, LGALS1, LGI4, LHFPL3, LHFPL6, LHX9, LIMCH1, LIMK1, LIN7A, LMO1, LRP8, LRRC3B, LRRC55, LRRTM1, LRTM2, LTBP3, LYNX1, LYPD1, LYPD6B, LYPLA2, MAGEL2, MAL2, MAP2K1, MAP2K2, MAPK11, MAPK3, MAPT, MARK1, MBOAT7, MEF2A, METTL9, MICU1, MID1, MLF2, MON1B, MRAP2, MRPL38, MTMR2, MTMR9, MTPN, MXD4, MYCBP2, MYT1L, NBEA, NCDN, NCOA2, NDN, NDNF, NDUFA2, NDUFB7, NDUFS4, NECAB1, NECAB2, NECAP1, NECTIN1, NEFM, NETO1, NETO2, NKX2-1, NLGN2, NLGN4X, NOG, NOS1, NPAS2, NPC2, NPNT, NPTX2, NPTXR, NPY, NR1D1, NRCAM, NREP, NRG1, NRIP3, NRN1, NRSN2, NRXN1, NRXN2, NRXN3, NSD1, NSDHL, NSG2, NT5DC2, NTRK2, NTS, NUDT21, NUP210, NUTF2, NXPH3, NYAP2, OGFRL1, OPA1, OPCML, OPRK1, OSBPL2, OTX2, PACS1, PADI2, PAFAH1B1, PAK3, PAK5, PAK6, PAMR1, PARVA, PBRM1, PCDH10, PCDH19, PCDH9, PCP4, PCP4L1, PDE1B, PDE5A, PDYN, PDZD8, PENK, PEX5, PEX5L, PGAP6, PGF, PGRMC2, PHACTR2, PHGDH, PHKG2, PI4KA, PIK3C2G, PITPNA, PITPNC1, PJA2, PKIA, PLCB1, PLCH2, PLEKHG1, PLXNA1, PLXNA4, PNISR, PNPLA8, PODXL2, PPARGC1A, PPFIBP2, PPM1G, PPME1, PPP2R5D, PRDX2, PRDX6, PRKCA, PRKCD, PRKCG, PROX1, PRR12, PSD, PSMD6, PTCHD1, PTGR3, PTN, PTPN11, PTPN3, PTPRA, PTPRF, PTPRO, PTTG1IP, PVALB, RAB11FIP3, RAB1A, RAB7A, RAD54L2, RADIL, RAI1, RANGAP1, RAP1GAP, RASD2, RASGRP2, RASSF4, RBFA, RBFOX1, RBP4, REEP2, RELN, RIMS1, RIMS3, ROBO1, RORA, RORB, RPS19, RPS21, RPS5, RTN4R, RTN4RL2, S1PR1, SAMD14, SBNO1, SCAI, SCG2, SCN1B, SCN3B, SCN5A, SCN8A, SCUBE1, SDHB, SEMA3A, SEMA3F, SEMA5B, SEMA7A, SERPINE2, SERPINF1, SETBP1, SETD1A, SETD2, SEZ6, SFXN1, SHANK1, SHANK2, SHANK3, SHOC2, SIPA1L2, SLC12A5, SLC17A6, SLC1A1, SLC1A2, SLC23A2, SLC24A3, SLC29A4, SLC2A13, SLC6A7, SLC8A1, SLC9A6, SMAD7, SMARCA5, SMG7, SMPD1, SNAP91, SNX33, SNX4, SOCS2, SORCS2, SORL1, SOX14, SPAG5, SPARC, SPARCL1, SPAST, SPATS2L, SPOCK1, SPOCK2, SPP1, SRCAP, SRGAP2, SRPK2, SRR, SRSF5, SSTR4, ST6GALNAC5, STMN2, STMN4, STRIP2, STUB1, STXBP6, SULF1, SUSD4, SYN1, SYN2, SYNGAP1, SYNPR, SYT12, SYT4, TAC1, TAGLN3, TENM3, TGFA, TIMP2, TIMP3, TM2D3, TMEM108, TMEM130, TMEM215, TMUB1, TMX4, TNFRSF21, TNNI3, TOMM20, TOMM70, TOX, TOX4, TPPP3, TRANK1, TRH, TRIM3, TRIP12, TRPC3, TSC1, TSHZ1, TSPAN2, TSPYL2, TSPYL4, TST, TYMS, UBR4, UCP2, UNC5D, USP11, VAT1, VAV3, VDAC2, VGF, VPS39, VSTM2B, VWA1, VWC2, WDR1, WFS1, WHRN, WLS, WNK2, XCL1, YWHAZ, ZDHHC14, ZIC1, ZNF521, ZNF524, ZNHIT1, ZSCAN25, ZZEF1

Column: pnas.2020125118.sd07.xlsx-Gene_list_CM_specific-Gene_name; pnas.2020125118.sd07.xlsx-All_gene_list_in_CM_cau-GeneSymbol
Genes (318): AAK1, AARS1, ABAT, ABHD2, ABLIM3, ACE, ADCY2, ADCYAP1R1, ADD2, ADGRL1, ADORA2A, AGT, AKAP8L, ALCAM, ALDH1L1, ALDH2, ALDH5A1, AMIGO2, ANK3, ANP32A, AP2M1, APP, AQP4, ARC, ARL6IP4, ARL6IP5, ASAP1, ATP1B2, ATP2A2, ATP5F1A, ATP8A1, ATRX, BAALC, BBS2, BCL11B, BRAF, BRINP1, BRSK2, CACNA1C, CACNA1E, CACNA1H, CACNA2D3, CACNB3, CACNB4, CACNG7, CACNG8, CADM1, CALB2, CAMK4, CAMKV, CASK, CBLN4, CCND2, CD44, CDH13, CDH8, CHD3, CHL1, CHRM4, CHRNB2, CLMN, CNKSR2, COCH, COL15A1, CORO2B, CRABP1, CREBBP, CRH, CRTAC1, CRYM, CSNK1D, CSPG5, CTNNA2, CTTN, CUX1, CYB5R3, CYGB, CYRIA, CYRIB, DDN, DEXI, DKK3, DLG4, DMTN, DPP6, DRD1, DYNC1H1, EDNRB, EEF1A2, EFNA5, EFNB3, EGR1, EGR2, EPC1, EPHA4, FAM3C, FARSA, FHDC1, FIGN, FOXG1, FOXP1, FOXP2, GABRA5, GABRB3, GABRD, GAD1, GAD2, GDA, GFAP, GIT1, GLUD1, GLYR1, GM2A, GNAL, GNAO1, GNG7, GPD1, GPM6A, GPM6B, GPR153, GPRIN3, GRIA1, GRIA2, GRIN2B, GRIN3A, GRM3, GRM7, GSG1L, GSTA4, GTF2I, GUCY1A1, HCRTR2, HEPACAM, HEXA, HIVEP2, HS6ST3, HSD17B12, ICAM5, IDH2, IDUA, IGFBP4, IGSF9B, INHBA, INSYN1, IP6K1, ITGA7, ITGB1, ITM2C, ITPKA, JMJD1C, KCNIP1, KCNMA1, KCTD1, KCTD13, KCTD17, KLC1, KMT5A, L1CAM, LAMP5, LIFR, LY6H, LYNX1, MAGEL2, MAPK1, MAPK11, MAPT, MEIS2, METTL9, MLF2, MRTFB, MTMR9, MYT1L, NCDN, NDNF, NECAB2, NECAP1, NEK6, NETO1, NFE2L3, NFIA, NGEF, NLGN1, NLGN2, NLGN4X, NNAT, NOG, NOS1, NPY, NR1D1, NRCAM, NRSN2, NRXN3, NSG2, NTN1, NTRK1, NTRK2, NYAP2, OPRK1, PACS1, PAFAH1B1, PAK3, PAK5, PAK6, PAM, PBRM1, PCDH10, PCP4, PCP4L1, PCSK1, PDE1B, PDE7B, PDYN, PDZD8, PEG10, PENK, PGRMC1, PHACTR1, PHGDH, PJA2, PKIA, PLCH2, PLXNA1, PLXNA4, PLXND1, PNISR, PPP1R1B, PRDX2, PRKCG, PRPH, PRR12, PSD, PSME2, PTGR3, PTN, PTPN11, PTPN3, PTPRF, PTTG1IP, PYGL, RANGAP1, RAP1GAP, RASAL1, RASD2, RASGRP2, RBFA, RBFOX1, RBP4, REEP2, RGS14, RGS2, RGS9, ROBO1, SAMD14, SCG5, SCN3B, SEMA3F, SEMA5B, SERPINF1, SETBP1, SETD2, SEZ6, SFXN1, SHANK2, SHOC2, SLC12A5, SLC18A3, SLC1A2, SLC1A3, SLC29A4, SLC6A1, SLIT2, SORCS2, SORL1, SOWAHA, SPARC, SPARCL1, SPAST, SPOCK2, SPON1, SRCAP, SRSF5, ST6GALNAC5, STMN2, STRIP2, STRN, STXBP6, SULF1, SV2C, SYNGAP1, SYNPR, SYT12, SYT4, SYT6, TAC1, TAOK2, TENM3, TIMP2, TIMP3, TMEM130, TMEM179, TMEM215, TOMM70, TPBG, TRANK1, TRPC3, TRPC5, TSHZ1, TSPYL2, TYRO3, USP11, VGF, VWC2, WDR1, WHRN, WLS, WNK2, YWHAZ, ZBTB16

Column: pnas.2020125118.sd10.xlsx-Geisinger_DBD_Genes_Database-Unnamed_1
Genes (71): ADNP, AHI1, ANK3, APH1A, ARX, BCL11B, CACNA1A, CACNA2D1, CACNA2D3, CDH13, CERS4, CHRNA2, CIC, CREBBP, CRLF1, CTNNB1, CTTNBP2, DLG4, DNMT3A, EBF3, EP300, FMR1, FOXG1, FOXP1, GABRB3, GABRG2, GRID2, GRIN2A, GRIN2B, HIVEP2, ITPR1, KDM5B, KMT2C, L1CAM, LRP1, LZTR1, MAPT, MBP, MEIS2, MIB1, MYT1L, NCKAP1, NF1, NFE2L3, NFIA, NFIB, NFIX, NR3C2, NRXN1, NSD1, PAFAH1B1, PAX6, PCDH19, PTEN, RAI1, RELN, RERE, RORA, RORB, SATB2, SCN1A, SHANK3, SLC16A2, SLC2A1, SLC6A1, TBR1, TCF4, TSC1, TSC2, UBE3A, ZEB2
